Paper: PMC3074020
Source: Rummagene, which extracts columns of genes from supplementary tables. Genes are given as human symbols even where the study used another organism, and not in the table's order.

Column: v1.xml-Table_1-Gene_Symbol
Genes (29): ARVCF, C22orf39, CDC45, CLDN5, CLTCL1, COMT, DGCR2, DGCR6, DGCR6L, DGCR8, ESS2, GNB1L, GP1BB, GSC2, HIRA, MRPL4, PRODH, RANBP1, RTL10, RTN4R, SEPTIN5, SLC25A1, TANGO2, TBX1, TRMT2A, TSSK2, TXNRD2, UFD1, ZDHHC8

Column: v1.xml-Table_2-Gene_Symbol
Genes (16): AIFM3, CRKL, KLHL22, LZTR1, MED15, P2RX6, PI4KA, RIMBP3, RIMBP3B, RIMBP3C, SCARF2, SERPIND1, SLC7A4, SNAP29, THAP7, ZNF74
